Paper: PMC12860609
Source: Rummagene, which extracts columns of genes from supplementary tables. Genes are given as human symbols even where the study used another organism, and not in the table's order.

Column: mmc1.docx-1-Genes
Genes (21): GSTT1, ACSL4, FABP3, FTH1, NQO1, LPCAT3, GSTA3, PNPLA2, GSTO1, SLC7A11, SOD1, GPX3, FABP4, GPX4, GCLC, SOD2, PTGS2, HMOX1, GCLM, FAS, GPX1
